Paper: PMC4850357
Gene lists read by software from the paper's tables and supplementary files (Rummagene). Names were converted to human gene symbols, whatever the organism studied; row order is not kept.

Column: mmc2.xlsx-Table_S4-Table_S4_related_to_Figure_2
Caption: paraffin-embedded (FFPE) tumor and matched normal tissue pairs from the NHS and the HPFS (**Table S1**)  Document S2. Tables S1–S10Table S1. Clinicopathologic Features of NHS and HPFS Patients and Tumors, Related to Figure 1Table S2. WES Metrics for NHS and HPFS FFPE Samples, Related to Figure 1Table S3. Somatic Mutations in the NHS and HPFS Colorectal Cancers, Related to Figure 2Table S4. Significantly Mutated Genes in Non-hypermutated CRC, Related to Figure 2Table S5. Significantly Mutated Genes in Hypermutated CRC, Related to Figure 2Table S6. Recurrent Neopeptides and Associated Genes, Related to Figures 3 and 4Table S7. Correlation of Neoantigen Load with Components of Lymphocytic Reactions and with Infiltrating T Cell Subsets, Related to Figure 4Table S8. Baseline Characteristics of NHS and HPFS Patients with CRC, Related to Figure 5Table S9. Hazard Ratios for Death with Adjustment for Disease Stage and Other Variables, Related to Figure 5Table S10. Enrichment of HLA and APM Mutations in Samples with Higher TIL Scores, Related to Figure 6
Genes (90): ABCF2, ACOXL, ACVR2A, ADAMTS3, ADD2, AHI1, APC, ARID1A, ARPC1B, ASXL1, AXIN2, BCL9L, BRAF, C6orf136, CHD4, CTCF, CTNNB1, DAO, DGKA, DIAPH1, DNAAF5, DRD3, DUSP16, EI24, ELF3, FAM171B, FBXW7, FLYWCH1, GDF5, GORASP1, GRHPR, HSPA1L, HTR3C, IL7R, ING1, ITIH1, KLF5, KRAS, LIMK1, MAP2K1, MAP2K7, MARK2, MGAT3, MOV10, MUC17, MYBL2, NAT10, NCAPD3, NEK2, NKTR, NRAS, OCRL, PABPC1L, PACSIN1, PAN3, PCBP1, PIK3CA, PRKCQ, PTEN, RANBP9, RB1, RBM10, RBM12, RNF43, RUFY1, SAMM50, SERPING1, SIN3A, SMAD2, SMAD4, SOAT1, SOX9, SPMIP4, SRRT, SSH1, STK26, SYNCRIP, SYNGR2, TCF7, TCF7L2, TDRD1, TEX14, TGIF1, TMEM201, TP53, TPTE2, UBR1, USP5, WDR86, ZFP36L2

Column: mmc2.xlsx-Table_S5-Table_S5_related_to_Figure_2
Genes (38): ADAM30, APC, ARHGAP5, ARID1A, ATP6V1B1, ATXN2L, B2M, BMPR2, BRAF, CASD1, CASP8, CUL5, FBXW7, FHOD3, FRMD4A, HLA-A, HLA-B, KLF3, KRAS, LARP4B, MVK, NBN, PAX6, PIK3CA, PLEKHA6, PTEN, RNF128, RNF43, SNAPC1, TCF20, TNFRSF4, TNFRSF9, TP53, WNT16, XYLT2, ZBTB20, ZFP36L2, ZNRF3

Column: mmc2.xlsx-TableS6-Unnamed_1
Genes (22): B2M, BMPR2, CHEK2, CNTN6, DOCK3, KRAS, LARP4B, MECOM, MXRA8, PIK3CA, PLEKHA6, RNF43, SLC3A2, SPECC1, TCERG1, TP53, TRIM48, WNK4, XYLT2, ZBTB20, ZDHHC8, ZFP36L2
